Paper: PMC10014235
Source: Rummagene, which extracts columns of genes from supplementary tables. Genes are given as human symbols even where the study used another organism, and not in the table's order.

Column: mmc1.pdf-1-Unnamed_0; mmc4.pdf-23-Unnamed_0
Genes (20): AIPL1, ARR3, CRX, GNB3, GNGT1, GNGT2, GUCA1B, GUCY2D, LHX2, NEUROD1, NR2E3, NRL, PAX6, PDE6A, RBP3, RCVRN, RHO, RP1, TULP1, VSX2

Column: mmc1.pdf-1-Unnamed_3; mmc4.pdf-23-Unnamed_3
Genes (19): AIPL1, ARR3, CRX, GNB3, GNGT1, GNGT2, GUCA1B, GUCY2D, LHX2, NR2E3, NRL, PAX6, PDE6A, RBP3, RCVRN, RHO, RP1, TULP1, VSX2
